Paper: PMC12216649
Source: Rummagene, which extracts columns of genes from supplementary tables. Genes are given as human symbols even where the study used another organism, and not in the table's order.

Column: 41598_2025_Article_3731.nxml-Table_2-Diagnosis
Genes (4): TWNK, ATXN3, SPTBN2, CACNA1A
